Source: Rummagene, which extracts columns of genes from supplementary tables. Genes are given as human symbols even where the study used another organism, and not in the table's order.

Genes (415): ACLY ACTBL2 ACTG1 ADRM1 AIFM1 AIP AKAP8 AKAP8L ALDOA ALG13 ALYREF AMBRA1 AMER1 AMOT ANKFY1 ATAD3A ATP2A2 ATP5F1A ATP5F1B ATXN2 ATXN2L BAG2 BAG6 BCLAF1 C1QBP CAD CALML5 CAMSAP3 CAPRIN1 CAPZA1 CAPZA2 CAPZB CBX3 CCT2 CCT3 CCT4 CCT5 CCT6A CCT6B CCT7 CCT8 CDC37 CDC42EP1 CDO1 CELSR3 CEP170 CFL1 CLNS1A CNOT8 CNP COPA COPRS CORO1C CTNNB1 DBN1 DCD DCTN2 DDB1 DDX1 DDX17 DDX5 DDX6 DENR DHX15 DHX9 DNAJA1 DNAJA2 DNAJA3 DNAJB12 DNAJC10 DNAJC7 DSP E2F7 EEF2 EFTUD2 EIF3B EIF3F EIF3H EIF3I EIF3M EIF4A3 EIF4B ELAVL1 EMD ENO1 EPRS1 ERBIN ERH EWSR1 EXOSC3 FABP5 FAF2 FAM120A FAR1 FASN FLNA FMR1 FOXK1 FUBP3 G3BP2 GANAB GAPDH GET4 GIGYF2 GPS2 GSE1 GTF2I H1-10 H1-2 H1-3 H1-4 H4C1 HADHA HDAC1 HDAC3 HECTD1 HELZ HIGD1A HMG20B HNRNPA2B1 HNRNPA3 HNRNPAB HNRNPC HNRNPD HNRNPF HNRNPH1 HNRNPK HNRNPL HNRNPM HNRNPR HNRNPU HSP90AA1 HSP90AB1 HSPA4 HSPA5 HSPA8 HSPA9 HSPD1 HSPH1 HUWE1 IGBP1 IGF2BP1 IGF2BP2 IGF2BP3 ILF2 ILF3 IRS4 IVNS1ABP KDM1A KHSRP KIAA1671 KIF20B KPNA2 LARP1 LARP4B LDHB LIMA1 LMNA LMNB1 LONP1 LRPPRC LSM12 LTV1 LUC7L2 LUC7L3 LYZ MAGED1 MAGED2 MAP7D2 MARCKS MARCKSL1 MAT2A MATR3 MCM3 MCRIP2 MGA MKLN1 MLF2 MOB2 MTHFD1 MYCBP MYCBP2 MYH9 NACA NAP1L4 NCOR1 NCOR2 NEFM NONO NPM1 NTPCR NUCLEOLIN NUDC OBI1 OGT OTUD4 P4HB PA2G4 PABPC4 PARP1 PDCD5 PDCL PDCL3 PELO PFDN1 PFKFB3 PFN1 PGAM5 PGK1 PHB2 PHGDH PIGR PKM PML PNN POLR2B PPHLN1 PPIA PPIB PPM1B PPP2R1A PPP6R3 PRDX1 PRDX2 PRDX3 PRDX4 PRDX6 PRKDC PRMT1 PRMT5 PRPF19 PRPF31 PRRC2C PSMA1 PSMA2 PSMA3 PSMA4 PSMA5 PSMA6 PSMB2 PSMB3 PSMB5 PSMB6 PSMB7 PSMC1 PSMC2 PSMC3 PSMC4 PSMC5 PSMC6 PSMD1 PSMD11 PSMD12 PSMD13 PSMD14 PSMD2 PSMD3 PSMD4 PSMD6 PSMD7 PSMD8 PTBP1 PTMA RAB5C RACK1 RAD50 RALY RAN RANBP1 RANBP2 RBM10 RBM17 RBM39 RCN2 RCOR1 RCOR3 RIOK1 RNF126 RNF5 RPL10A RPL11 RPL12 RPL13 RPL13A RPL17 RPL18 RPL18A RPL19 RPL22 RPL23 RPL23A RPL24 RPL28 RPL29 RPL3 RPL30 RPL31 RPL34 RPL35A RPL4 RPL5 RPL6 RPL7 RPL7A RPL8 RPLP2 RPS11 RPS12 RPS14 RPS16 RPS18 RPS19 RPS2 RPS20 RPS24 RPS25 RPS28 RPS3 RPS3A RPS5 RPS6 RPS7 RPS8 RPSA RTCB RTRAF RUVBL1 RUVBL2 SALL2 SAMD11 SEC16A SEC61B SERBP1 SF1 SF3A2 SF3B1 SF3B2 SF3B3 SF3B6 SFN SHROOM3 SKI SLC3A2 SLMAP SMC1A SNRNP200 SNRNP70 SNRPA SNRPB2 SNRPC SNRPD1 SNRPD2 SNRPD3 SNRPE SON SPIN1 SPINDOC SQSTM1 SRPRB SRSF1 SRSF6 SRSF9 SSBP1 SSRP1 STIP1 STK38 STK38L STUB1 SYNCRIP TAF4 TARDBP TASOR2 TBL1XR1 TCP1 THRAP3 TIMM50 TKT TMOD3 TMPO TMPRSS6 TNRC6A TOMM22 TP53 TPI1 TRIM28 TSLIG3A TUBB TUFM TXN U2AF1 UBL4A UBR5 UNC80 UPF1 UQCRC2 USP15 USP9X VBP1 VCP VIM WDR5 WDR77 WNK1 XRCC5 YBX1 YBX3 YTHDF2 YWHAE YWHAG YWHAZ ZC3HAV1 ZMYM2 ZNF318 ZNF598 ZYX
Column: mmc2.xlsx-Table_S3-Unnamed_3

Paper: PMC11339613
